Paper: PMC12041129
Gene lists read by software from the paper's tables and supplementary files (Rummagene). Names were converted to human gene symbols, whatever the organism studied; row order is not kept.

Column: SYB2-19-e70017-s001.docx-1-Gene
Genes (303): POLR3B, CCT3, SNRPA1, DDX54, RBX1, TPX2, SNRNP35, ATR, BUB3, ATP6V1F, MCM7, RFC2, PRELID1, POLR2L, PSMD11, PSMA4, PHB2, ACTL6A, RPL14, CCNK, PCNA, CDC45, SF1, CHMP2A, RUVBL1, DONSON, NPLOC4, MYC, CHEK1, ANAPC1, AHCTF1, RPL5, RPS29, NCBP2, PPP1R10, FCF1, CENATAC, MED31, PSMA7, POLR3H, CPSF4, MCM4, TAF1C, DBR1, RPS9, IGBP1, RPL7A, NUP133, SNUPN, PSMD14, GINS1, RPS14, PSMD4, ERCC3, GNL2, THOC2, KRAS, PSMC2, PSMD2, NUP85, RPL10A, CLTC, CKAP5, SKP1, CHAF1B, SBNO1, RAD21, GAPDH, PES1, MCM6, MEPCE, RBM39, SEC61A1, DHX37, SPDL1, CPSF3, MAD2L1, SSU72, EIF3G, SPC25, TRRAP, CDK7, SAE1, DDX18, TSG101, RPS5, EFTUD2, BUD31, PPIL2, PPP1R12A, ANAPC11, ATP6V1B2, GTF2A2, KIF18A, PSMC4, PHAX, HSPE1, NUBP1, SNRPB, CDC37, PSMB3, MCM3, SRSF1, SNRNP27, SNW1, PSMD7, ANAPC5, PFDN2, RPL18, RPL13, SNRPD1, IMP4, ESPL1, AURKB, ATP6V1E1, DTL, GTF2E1, RPL4, DYNC1I2, RPL37, POLR2E, RAE1, SNRNP25, INTS2, RRS1, SOD1, SUPT16H, NRDE2, PSMA5, HNRNPK, NEDD1, LSM7, HMGCS1, NOP58, BRIX1, DPAGT1, RSL1D1, CDC6, SRBD1, RPLP2, BUB1B, COPA, RPS18, METTL16, ERH, POLR2G, PRPF38A, NOP56, RPL32, CDC20, NSA2, PSMG4, DHX8, RPL36, RPL17, EIF2B4, RPL18A, ALG2, SNAPC1, EEF2, HYOU1, DYNLRB1, SF3A2, RRM2, RRM1, KPNB1, SNAPC3, BIRC5, BRF1, EXOSC3, CDC7, KIF23, PSMA1, GTF2B, CNOT3, CDCA8, NRBP1, SPC24, POLD2, CRNKL1, GUK1, STX5, EIF3D, COPB2, CSE1L, CDC27, TOP2A, EIF3F, BOP1, DYNC1H1, HAUS6, SNRNP70, ALDOA, LYRM4, POLE2, RNPC3, RPL24, MFAP1, PCBP2, TOP1, SF3B3, MED14, RAN, SNRPF, EIF4A3, ORC6, MAT2A, RABGGTA, RPLP0, NAA50, RPS4X, NUP93, RPL35, RNMT, CWC22, ANKLE2, INTS8, CACTIN, RAD51, SF3B5, EIF4E, SCFD1, RPS25, RPL7, NCAPD2, POLE, CTCF, GGPS1, MASTL, RPS6, CCNA2, CCT2, CDC73, PAM16, ECD, PSMD1, SMC2, RPL11, MCM2, CDK1, TNPO3, MMS22L, RPL27A, CPSF2, NOL6, TRNT1, EIF3A, NUDT21, FBXO5, NUF2, MTBP, CDC123, RPL3, CDC23, TOPBP1, DTYMK, PSMB2, TICRR, POLR2F, PPAN, DUT, TBL3, CENPW, DDX10, PMF1, NCAPG, DHX15, GINS2, RPL38, ATP6V0C, KIN, RRP12, EIF6, NOP16, RACGAP1, ATP6V1A, PSMD6, NUP88, GTF2E2, GTPBP4, ARMC7, DNM2, KIF11, CCT5, CAPZB, ATP2A2, ANAPC2, PSMB4, ATP6V1G1, ACTR10, ACTR2, RPL26, PSMC1, RPL12, PRC1, SMC4, PSMA3, NDC80, MED4, PMPCB, PAFAH1B1, CENPK, MED11
